Paper: PMC4815258 (part 2 of 3)
Gene lists read by software from the paper's tables and supplementary files (Rummagene). Names were converted to human gene symbols, whatever the organism studied; row order is not kept.

Column: 13148_2016_201_MOESM2_ESM.xls-Tab5_LTR-LT-DEG-Table_5_DEGs_between_LTR_and_LT_cell_lines
Genes (923): RND3, TIPE3, PRR5L, IGF2BP1, CHST1, ZNF395, RAB38, OXTR, NOTCH3, SLC17A9, RASSF7, SLC7A7, GYS1, IL13RA2, CD40, OSTF1, PACSIN3, HYPK, RARB, SLC25A29, DCN, SMAD3, CORO2B, PTGIS, PRRT2, PLOD1, CPPED1, NRCAM, KCTD11, CD200, LIMS2, TSPAN5, INHBB, FAM20C, KRTAP1-5, FGF11, SERPING1, TRPA1, RARRES1, LUM, MMP8, ISLR, PDK4, C5orf46, ANKRD10, SCARA3, BEX1, CCN1, SPINT1, EBF2, MX2, VSIR, TMEM132B, PDCD1LG2, SLC41A2, MMP1, TCTN2, EFS, SLC4A2, SCD, PGAP4, PGK1, FGL2, FAM219A, EDIL3, FOXF1, DEPP1, LFNG, DACT1, AKR1C1, PLPP2, BNIP3L, SIK1, PPP4R4, HSPB8, MMP23B, KRT7, FBXO2, GCNT1, TUBA4A, PPME1, PLPP3, CSDC2, SPON2, NKX6-1, IFITM1, EHD1, SCNN1D, TAMM41, ESM1, TMEM100, VGLL3, TMEM25, STC1, ENO2, RRAS2, PMP22, DRP2, BHMT2, SMAD9, CPZ, ALDOA, IFIT1, EMP1, PTX3, CDA, TMEM98, SH3PXD2B, H4C16, TSPAN14, BHLHE40, IL4I1, TLR4, GJA1, PLAU, TRANK1, IDUA, NR4A2, PITPNC1, SMPDL3A, BMERB1, IGF2BP3, INPP5F, ATL1, C1R, EGR1, RAB3IL1, TNFAIP6, DUSP2, ANTXR1, CACNA1A, NFIX, ITGB3, PCDHGA12, C1S, TNFRSF11B, ABTB3, ANKRD2, CD9, COL7A1, MMP9, ELN, MOK, SELENBP1, KRTAP2-3, FAM234B, PSG5, SNAP25, LTBP1, ELANE, SNX18, FARP1, NOLC1, DNAJA4, COX7A1, FSTL1, MYORG, COL5A1, COLEC12, ZNF85, ACTB, PFKFB4, GYPC, NEDD9, KIF26B, MYL9, CILP2, BORA, SMOX, NOVA1, FXYD1, IL27RA, GJB2, VDR, GGT5, DRAM1, HLX, LRRC32, BACE2, NEDD4L, FOSL2, PDCD4, MX1, S1PR1, TBC1D2, PDE7B, CSF3, RASGRP1, CROT, COL16A1, HPD, FBLN7, GPR4, CELF2, CYP4V2, GNG2, TENM2, FKBP5, PTGER1, TTC29, PLXNA2, ENG, MVK, ARG2, OSR1, LBH, LPAR2, NET1, PTPRU, CACNG7, SCG5, TNS3, SRRM3, SOD2, CXCL2, F3, G0S2, HEPH, ARHGDIB, PHLDA1, AHRR, SEMA7A, ITGA7, HLA-DQB1, PDGFD, UCN2, OLFML2A, EPOR, TLE4, RSPO4, MNMIP1, ABCC4, CA9, BLOC1S1, CCL20, HPSE, QPCT, SMCO4, MMP15, PGF, LIF, UAP1, TMEM45A, MASP1, B3GNT4, TGFA, PIK3CD, HHIP, PLA2G4A, ERO1A, ICAM5, ACKR1, LTBP4, GABRE, DLK2, CLEC2B, SERINC2, MT1M, RGCC, H2AC25, CCDC85A, C2CD5, GK, WNK4, MCC, PSG1, SPARC, TMEM119, NPAS2, MT3, SERPINF1, PLPP7, FAM229A, GPX3, SH2D4A, SMO, HTRA3, NHERF2, WNT5B, ASS1, CTSK, PAWR, NPTX1, DKK1, OPN3, TGFB2, LSAMP, RHBDL2, SOX4, CDH4, SERPINE1, SLC49A3, SRGN, KCNQ5, THY1, APBB1IP, CXXC5, SLC16A1, PDGFC, F11R, COL18A1, TMEM59L, IKBKB, CYP27A1, ULK3, SPAG4, CMTM4, ABHD17C, HSD11B1, TRIM47, HOXD10, PID1, CTSF, GIPC2, SPDL1, SCUBE3, BCL6, SNED1, SYT1, GDNF, CXCL12, PLAT, C1orf198, MXI1, LARGE1, COL1A1, PAPPA, EML2, CDC14B, HSPB2, ABCA6, SOD3, ADGRA3, ELL2, HAPLN3, TMEM154, CABLES1, CITED4, H1-3, ALDH2, BATF2, PITPNM3, DDAH1, LMCD1, C3, TBX2, KCNJ2, HMGCS1, FCGRT, LPCAT2, GPRC5B, ADAMTS5, VDAC1, SERPINB9, EGFLAM, ABCA8, GADD45B, EFEMP1, EVA1C, CASP1, TEK, SEMA3A, PTPRE, CYGB, PGM2, PLXNB1, SLC4A11, MPI, PRDX6, TNFRSF19, PTGFRN, GPI, LOXL1, LRP5, OGFRL1, PLCB1, SULF1, HOXD11, LRIG3, RSPO3, AZU1, SIL1, TSPYL5, FBLN2, CNIH3, CDKN2A, MAP2, FUCA1, LRP3, PTGER3, ALOX15B, SARDH, MICAL1, CMPK2, KRT19, PRRX1, IFIT3, KLF12, APOE, ANGPT1, EDARADD, GDF5, CLGN, NUPR1, GPNMB, ZDHHC14, RAB31, NFIL3, MFAP4, TNC, C1QL1, PLEKHA2, TYMP, SNTB1, MAPK12, OLFML2B, H2BC9, PCDHGB4, BGN, SMOC1, ZP1, PLSCR1, ABCC3, ECHDC2, KCNK1, ODC1, IFI6, HBEGF, TXNIP, XG, TGFB3, CD68, CNTN3, IRX5, SLC16A3, RNF144A, GLT8D2, GPCPD1, TBX5, CPNE7, ARMH4, SMURF2, WLS, SYNPO2, INSIG2, FIBCD1, CPT1A, TPBG, EBF1, BMF, CRYAB, SLC2A3, ADAM19, PDIA5, AKT3, PRDM1, PDK1, NRG1, PRKAR2B, MYPN, RTL10, ST6GALNAC3, ACTG2, CCDC80, TBX15, SAMHD1, YIPF5, SP6, IL34, HOXA6, DOK6, CSTA, DHRS3, ANKRD1, TFAP2A, CCN4, ISYNA1, SSTR1, SLC39A10, IGFBP4, IGF2BP2, PFN2, ITGA4, ACE, TLE1, FMOD, KRT17, NBL1, CSRP2, NTM, NEFL, ITGA5, ABHD2, PPP1R3C, IL6, FRMPD4, TSPAN15, SLC12A7, SMYD2, SMIM43, ADM2, CADM3, FUOM, SERPINE2, NLRP3, NRP2, ACTR1B, ADAM33, UCHL3, FPR1, F10, IL1RAP, PDK3, ITGB8, PDPN, ADAMTS6, ISG15, PRSS23, ZNF343, FN1, BNC1, MTSS2, SECTM1, PLOD2, ARLN, MICALL2, ADAMTSL1, PPP1R13L, ADGRL2, THSD4, TFPI2, HMCN1, MMP3, SLC38A1, MMD, LPAR1, NAMPT, NR2F1, KLF5, MLLT11, BNIP3, SIPA1L2, HSD17B10, HMSD, HOXA3, SORCS2, ENPP2, MAOA, DCHS1, FAM43B, NTNG1, CLIC4, TAFA3, EHD4, HSPB7, GBGT1, HOXA5, IRF7, MRGPRF, IL19, NTNG2, NTSR1, PDZRN3, ERCC6, NDN, SEMA5A, CDH6, COMMD3-BMI1, TPM1, CPXM2, IFIT2, SEC14L2, GDPD5, VSTM4, PCDHGA10, ENO1, SLC12A8, RIGI, ROS1, TGFBR3, SYNGR2, PPARG, SNURF, DOCK2, PCDHGC3, FAM162A, ACVR2A, H4C5, OAS2, GYG2, CORO2A, ANGPTL4, GAS1, GALNT7, LMOD1, AEBP1, ABI3BP, LDHA, KRT34, CDIP1, MYRF, P4HA1, HAS1, TNFSF4, REV3L, COL12A1, MYO1D, EPHX1, PGAM1, ARSL, TMT1A, LOXL2, PLIN2, ALCAM, EPHB2, SLC38A4, VEGFC, FLCN, VKORC1, ARMC9, PCDHGA11, OLFML3, TRO, DIRAS1, DPCD, KLF4, RCN3, MYL12A, PLPPR3, DNER, SLC29A4, CRIM1, CCDC85C, EPHA5, RFLNA, PTGDS, AMZ1, DNAJB4, SLC26A11, KAZN, IL33, COL11A1, TPI1, RANBP17, VNN1, RNF182, STC2, BMP6, SLC46A3, DPT, PBX1, RALA, SQSTM1, PEAR1, GNB5, TAGLN, PODXL, PER1, DKK3, HILPDA, ALDOC, KRT18, SERPINB2, EBF4, CAP2, PAQR5, ULBP2, VLDLR, MTSS1, RARRES2, HRAS, SDC2, FAP, ANAPC4, TOX2, MMP11, ERRFI1, SORT1, SGIP1, IGF2, TNFRSF14, S100A16, ITGA11, SLC30A1, MYOM2, SHC3, GLB1L, CTSS, DEFB135, HGF, MACIR, P4HA2, PSEN2, TRPC4, NDRG1, LOX, CLU, BOC, COXFA4L3, FRAS1, MXRA5, GULP1, SEMA4F, GADD45A, IGFBP5, DOK5, IL1R1, PTPRF, HES1, CD74, GCNT2, FLI1, CFH, TOMM34, CXCL1, MMP2, DDT, IRX1, ZNF185, TBX1, GBE1, DAW1, RASSF10, THBD, PPFIA4, E2F5, LCP1, EDNRA, NCAM2, PTGIR, AFF3, INSIG1, RAC2, CDCA7L, FST, DSP, TMEM204, SPATA13, F2RL1, CDCP1, TK1, RORA, HTR7, ADAMTS4, TSC22D1, PDGFRA, ANGPTL2, IGFBP3, ITGA3, FAM89A, RGL1, RCAN1, TCIM, ABCA9, PAMR1, UQCRQ, RGS4, NPAS1, MOCOS, CARMIL1, RNF157, DLG3, CRISPLD2, CAV2, NMNAT2, RGS17, NEFM, BEX4, BFSP1, FBLN1, NFASC, TMSB10, RIPOR3, DPP4, ARL4C, HOXA7, CHST2, NHSL3, CUL4B, MLPH, TIAM1, TIE1, CARHSP1, ABCG2, NAPB, JUP, IGFBP7, TCEA3, FRMD3, MSMO1, CRLF1, NR3C1, S100A4, FABP3, DLX1, NEIL1, CCDC102B, ENPP1, COL27A1, PDE1C, MXRA7, PTPRN, LY6K, H1-1, TEX29, FIBIN, C12orf43, NDUFC2-KCTD14, STARD4, GLRX, ZFHX3, RASGRF2, MSC, ATP9A, TIMP3, FMN2, MAP3K5, CRIP2, ETV1, PANX2, IFI44L, NRGN, CCBE1, GALNT5, CDYL2, P3H2, RASD1, IRX3, CSRP1, PWWP2B, MFAP2, GAPDH, COG6, MCAM, SLAMF9, HOXA9, CHML, CCL2, CHST7, AKAP19, IFIH1, AR, EVA1A, TNIP3, NES, DGKI, ETS1, IL15RA, NETO1, DOCK4, LMAN1, LRRK2, OAS1, SYNJ2, EN1, RGS2, CXCL3, STAMBPL1, POU2F2, AK4, GAL3ST4, PMF1-BGLAP, RRS1, FHL1, SURF2, HACD4, DUSP23, PGGHG, DKK2, SLC7A11, PTGS2, CD274, SYNC, CES1, CYP2S1, CPE, ARHGAP29, NPPB, SVIL, PEG10, WDR54, CEMIP, MIF, TNFRSF8, RASAL2, KIRREL3, AGA, HR, JCAD, LAMA2, PF4V1, AMPH, LAMB3, ZBTB18, OCIAD2, TRIM58, SUSD3, CDK6, LGALS3BP, FGF2, PXYLP1, SCARB1, CADPS2, ACAT2, VCAN, VEGFA, NETO2, SALL1, NTN1, A4GALT, CAMK2N1, ENOX1, ARRDC4, ACVRL1, GRAMD2B, FLT1, FOXE1, SLC2A1, PDLIM3, MACROH2A2, NLRX1, MEIS1, SLC14A1

Column: 13148_2016_201_MOESM2_ESM.xls-Tab6_TCGA-breast-cancer-DEG-Table_6_DEGs_between_TCGA_breast_cancer_and_normal_tissues_3_folds
Genes (1270): GREM2, NBPF6, MEOX1, CAPN13, GFRA2, GIPC2, GPD1, SLCO1A2, NR3C2, ESPL1, SPX, SLC50A1, UBE2S, PTTG1, HELLS, CDKN3, COL5A2, ADHFE1, INSYN2B, LOXL4, FAP, PID1, H1-2, KRT17, SVEP1, CLIP4, MRGPRX3, CCNP, BGN, SH3BGRL2, SLC27A6, LY6H, ATOH8, E2F2, KCNE1, FOSB, PTGIS, IL17B, CST2, GGTA1, TPSG1, C6, PBK, FSIP1, SPOCD1, FOS, DNA2, NPR1, NCAPH, ADGRB2, CRABP2, RUMY2, MCM4, CCL14, BTNL9, HBA2, NR4A1, ITIH2, MAOA, KRT8, SLC2A4, FANCA, DPT, TCEAL7, LGR6, CENPM, SOSTDC1, CAVIN1, ADGRF4, PTPRZ1, SLC22A3, MMP13, EPO, SLC35G2, CDCA8, SYN2, CKMT1A, GTSE1, NRN1, ZBTB16, NPY2R, H2AC11, MAPK10, LAMB3, ADGRD1, TSHZ2, CLEC3A, ABCD2, PREX2, DBNDD1, RAD54L, EPN3, DDIAS, LAMC3, CTSG, COL5A1, KNL1, TESC, NETO1, APCDD1L, TNFRSF18, CST1, MTURN, GATA3, ARHGEF15, MOCS1, CRTAC1, C4A, TWIST2, EPAS1, SLC16A12, RIMS2, LIMS2, SLITRK6, MMD, SH3D19, CX3CL1, CETP, KCNB1, BIN1, TYMS, TJP3, PLPP4, CREB3L1, GPIHBP1, MRAS, HPX, PAQR4, TMEM37, CLCA4, HOXA6, SOCS3, RASSF9, E2F8, HOXC13, CEP112, DCX, TDO2, C3orf52, SYNM, EMILIN3, BPIFB1, P4HA3, PTH1R, TFF1, HOXB9, TMEM88, PPP1R12B, ALDH1A1, CENPF, HOXC11, LGI4, P2RX6, ASPN, ASTN1, MMRN2, SLC7A5, KLF15, SLC44A4, COL12A1, NECTIN3, ALDH1A2, NUSAP1, INMT, DQX1, CLGN, CXCL12, GNG13, ARL4A, ADORA2A, CCNE1, GRIK1, PFKFB3, MAB21L4, HOXA4, SRPX, HOXC10, RNASEH2A, MTARC1, ANKRD22, GABRE, H4C11, H4C5, CAPSL, KMO, TP53AIP1, SAA4, EMCN, RET, IQSEC3, TK1, EME1, FHL1, COX7A1, AKR1C3, AKR7A3, CACHD1, GJB2, DEFB132, JCHAIN, FOXO1, PLAGL1, KCNK15, MTCL3, LRRN4CL, TXNIP, PIGR, SYT13, PDLIM3, CDK1, HAPLN1, H2AC25, DLX4, WIF1, KRT14, TLN2, SLC16A3, C1QTNF1, CENPI, SPTBN1, MYT1, CXCL3, GGH, MICAL2, BMP8A, TRIM29, ARHGAP11A, DGAT2, SULF1, EPHB1, ACACB, G0S2, H4C12, CIB3, RASL10B, CA12, TNFRSF10D, CKAP2L, H3C8, SNCG, FAM162B, GBP5, LGALS12, KIF11, RGS4, UHRF1, H4C14, FABP12, RNF186, DPY19L2, GNG2, CCNE2, PDE11A, AGPAT2, IGFBP6, SOWAHA, ITPRIPL1, RBP4, ABCA8, HMGCLL1, SACK1D, ADAMTSL4, IGFALS, DEPDC1, H2BC5, ATAD2, NXPH4, PDE1B, MGLL, EZH2, ENPP2, ELF5, VIT, GPR143, MMP3, PLSCR4, COL11A1, F7, CCN4, CDH23, FMO2, AMZ1, SORD, INAVA, ANGPTL1, RUMY4, PLAC9, H1-3, FFAR3, BMP5, PRRT4, KCNAB1, MAMDC2, CACNA2D1, EBF1, BMX, DMRT2, TACR1, GYG2, FOXM1, NUP210, CEACAM5, S100A14, AIFM2, SEMA3D, CAPS, KISS1R, NAT1, ADCY4, TSPAN7, MND1, RUMY1, SGK2, NTF4, MKI67, RSPH1, PCDH9, LIPE, CLEC3B, CSRNP1, CLIC5, LYVE1, KPNA2, IQGAP3, TMEM132A, SLC6A14, FHL5, SYT8, EDNRB, CYP26B1, COL6A6, CLEC5A, ANLN, GPR158, MAP7D3, LRRC15, FAM13A, CAT, TMEM79, CD300LG, ALX4, IL21R, LINGO1, TAL1, MYH3, ORC1, LMOD1, AKAP12, NRXN1, NEUROG2, ABCA9, SYNPO2, KLK4, MIEN1, SLC19A3, ESRP1, SCN4A, OAS3, TRIP13, FOXP3, NMB, CDKN2A, EFEMP1, ABCB5, C14orf180, PPARG, NTRK2, HSPB2, NBPF4, SLC24A2, DMGDH, ASF1B, TNFSF4, GPLD1, WNT7B, IFFO2, CEP55, LMNB1, ETV7, TLCD3B, CXCL11, PPP2R2C, CCL7, HOXB6, CAMK2N2, PTN, MT1M, SUSD3, IBSP, MMP1, MCM10, MAPK15, PPM1J, PAMR1, NPTX2, NPNT, SCN2A, SMYD1, SEMA3G, FAM149A, CACNA1H, MYBL1, AARD, PYCR1, FGF1, TMEM71, CRYBG2, LEPR, CDC14B, PRIMA1, BRCA2, TINAGL1, CIP2A, MET, PLK4, PDE2A, LDLRAD1, JAM2, ADAMTS14, AOX1, ARMC3, TPX2, MASP1, DNAJC12, CFL2, HMGB3, LUZP2, AK5, H3C14, ZFP36, ANGPTL7, PPBP, CNN1, CXCL9, GFAP, COL10A1, KCNK1, UBE2T, VSTM2L, ANGPTL5, ATP13A5, PCLAF, CCL28, NMU, SLC25A27, FAM111B, KIF26B, TMEM255A, RBPMS2, H2AX, H2AC17, ABAT, HPSE2, CSRNP3, HMMR, FBLN5, VWF, LRP8, MME, FBXL16, CAMP, DIAPH3, SAA1, KIF14, ADAM33, ADRB2, TMEM178A, WT1, HPN, CEBPA, MTFR2, S100B, TRARG1, SACK1H, ADH1B, H3C10, HSH2D, IGF1, THPO, SGO1, IRS2, CDCA3, STXBP6, THRSP, SIM2, PAFAH1B3, SLC52A2, LAMP3, CLDN8, EGLN3, KLF4, GALNT15, SOX5, HS6ST3, UNC5A, H2BC9, STAC2, PIMREG, TOP2A, F12, STARD10, KLHL13, CLDN19, SHE, TCF15, MAL2, CHST1, NRG1, CHST8, CNTNAP3, CRIP1, HOXA9, LIFR, PACSIN1, CNTNAP2, NR4A3, PRAME, CD24, TMEM220, IRF7, SCARA5, PLA2G10, NMT2, PLAC1, CENPA, HS3ST4, RAD51, CFAP45, FAM180B, BMP6, ASPA, HCAR3, PLAAT5, IL6, MORN3, DUSP1, SLC39A6, MYEOV, LMO3, KIF4A, IGSF9, SLC38A5, CCNF, DLX5, SDC1, CCDC87, MEIS2, PDK4, RAMP1, AKR1C1, FGD3, C1QTNF7, FAT2, SRMS, DENND2A, PGM5, PGAP4, ERBB2, KLHL29, NMUR1, SOX17, HBB, IL11RA, ADIRF, ISG15, RIMS4, PGLYRP2, CCNB2, PNPLA2, NGFR, TRIB3, SLC7A10, PIERCE1, EEF1A2, TICRR, ROBO4, AMT, KLRG2, CILP2, CORO2B, FAM234B, DCT, CLXN, MMP28, DLK2, CDT1, OSR1, ROBO2, COX6C, F3, PRC1, NME1, ACADL, NELL2, GNG11, CYSRT1, TMEM100, CCL21, GPRC5A, WNT10B, H2BC12, KIF15, SERPINA11, SOBP, CA9, RGS2, KCNH2, CCDC78, DLK1, DIPK2B, SBK1, SPOCK3, RDH5, LRRC70, SLC17A7, SPEF1, CENPE, TINCR, C7, ESCO2, LTBP4, CXCL2, CHL1, CORIN, ECM2, RMI2, NPR3, POSTN, GIMAP8, MRAP, CFAP276, HAS3, PAX9, ANK2, CCNA2, TIMP4, SAMD5, AUNIP, KIF20A, SORBS1, C10orf90, CPM, CLIC6, ENTREP1, PPP1R1A, IDO1, NNAT, ASPM, PRR15, ADAMDEC1, AIM2, LAMP5, OPRPN, MBOAT2, PRR11, MS4A15, TBX15, ACKR1, PNCK, AADAC, GDF15, EEPD1, RIIAD1, LHX6, SOX10, DST, ESM1, COXFA4L3, MATN3, POC1A, NHERF1, RRM2, SMC4, CACNG4, FCGR1A, SPTSSB, ERCC6L, PROS1, GFUS, TNMD, NALF2, MAML2, ANGPT1, MRGPRF, E2F1, KCNMB1, KLHL30, PPP1R16B, TNXB, CCR4, TYRO3, TACC3, GHR, CTHRC1, BUB1B, TMEM273, C19orf33, CALB2, ITSN1, GPR146, GRIN2D, LAMA3, MAP1LC3C, APCDD1, MUC1, TSPAN1, TMPRSS6, NDN, ACO1, BMPER, EDN3, SPATA17, ST6GALNAC3, ACTG2, TRHDE, GPM6B, KIF23, DNAAF3, LRG1, INHBA, PCOLCE2, INSYN2A, FABP4, DOCK11, CDCA5, RSPO3, APOLD1, TMEM35A, KCNH1, CCDC141, EBF2, FAM110D, ASPNAT, SCN4B, SPP1, CCDC3, AKAP19, HSD17B13, TYMP, PIK3C2G, PLIN4, CRHBP, RHBDL1, RERGL, ANKRD29, TTK, CAPN11, FREM1, GPBAR1, ARC, TMEM145, UNC5B, BOC, SLC30A8, CEACAM6, HSPB7, NAALAD2, OAS2, MLXIPL, PHKG1, SPAG5, ABCA5, GNAL, SLC16A7, GNAI1, FBN2, ALDH2, ADAM12, SYNDIG1, CAV1, BMPR1B, AQP1, HJURP, UBE2C, PDE1C, ISM1, HAGHL, CFAP20DC, TMTC1, KLK3, GPX3, DNASE1L3, RASL10A, ADH1C, ALKAL2, ESR1, SKA3, LRRC31, CRYAB, CDC20, FGFBP2, MYBL2, PKD1L2, MYOC, TFR2, KIFC1, RDH16, CLDN5, RASGRP1, SERPINA9, LRRC73, RCOR2, CAVIN2, SYNPO, CMA1, MT1X, CD34, RCAN1, CD1A, FGFBP1, CD209, GYS2, H4C8, ADH4, SGCG, CDC7, BBOX1, PYCARD, SOD3, GLYAT, EGR2, CKS2, VSIR, CBS, PRELP, FZD4, PLEKHH2, STIL, NEIL3, MROH6, OXGR1, MYL7, APOB, ACSL1, ABCA6, NTF3, ITIH5, FGF2, PCK1, FADS2, TMEM63C, TROAP, FXYD1, EMP1, PPP1R14A, RASD1, PTGS2, H2BC15, ALDOC, AOC3, HES6, CSF3, CYYR1, AKR1C2, CXCL10, EGR1, GPRIN1, MFAP4, H2AC18, MRC1, GINS2, C4BPA, CDC25A, ADAMTS1, FANCI, IRX1, CENPU, MCM2, OASL, RBMS3, H2AC14, RXRG, SFRP1, CLPSL1, SDS, MYLK, PFKFB1, TLCD1, COL17A1, FAM13C, EDN2, PALM2AKAP2, F2RL2, ARTN, VCAN, RAD51AP1, IL33, SIK2, ELAVL2, MATN2, OIP5, HBA1, CDO1, N4BP3, HYCC1, WDR86, SPDYC, TF, FIGN, XPNPEP2, ACVR1C, SAMD4A, TRIM59, NKX6-1, ITPKA, OTX1, CNTFR, LRRN3, FGFR3, CLSPN, SCT, TNS1, LAGE3, TGFBR3, JPT1, MAD2L1, SAMD11, FOLR2, ALDH1L1, BLM, PLXNA4, AGR3, TCEAL5, FOXP2, KANK1, NKAIN1, EBF3, SPRY2, RIMS3, AURKA, PADI3, KIF18B, SNCA, PLPP3, DEPDC1B, CFD, CCDC85A, APOBEC3B, STX11, ADIPOQ, ARHGAP20, KCNF1, OGN, HOXA7, NDRG2, NSG1, MMP10, PLA2G4A, MAB21L1, EPB42, LEF1, APLP1, TFPI, E2F7, GINS1, OXTR, VEGFD, CREB5, FAXDC2, ADH1A, SCUBE3, TGFBR2, TPD52, MYH11, ALDH1A3, PLAAT2, FAM89A, COL1A1, CST6, ACSM5, DRD2, MGAT3, KREMEN2, DMD, KRT15, MEOX2, COL3A1, HOXA3, BHMT2, ITM2A, GPR141, DEPP1, NIPSNAP3B, ABCA10, SLC17A9, NRG2, CENPK, SDR16C5, GSN, THSD7B, KRT5, RASL11B, FOXJ1, SAA2, TENM2, CCDC69, CTTNBP2, KLHL31, AQP7, KIF2C, TRMT9B, IGFL2, NOD2, LGALS9B, SYNE3, CELSR3, DTL, LAG3, ADGRD2, DTX1, MX1, GABRD, MEDAG, FOXD1, RECQL4, RACGAP1, NFIB, BMP2, HEPN1, RSAD2, CLEC4G, ALPK3, ZIC2, STBD1, EPYC, CPED1, CELF2, KANK3, ECT2, TESMIN, ECSCR, PDZD2, CDC45, REPS2, CUBN, S1PR1, TIGIT, ACKR3, MAPK8IP2, EMX1, ANGPTL4, GCOM1, CBX2, EGR3, RBP7, AURKB, BICDL1, TP63, RNFT2, CCDC167, EFNA3, HOXC12, PTGFR, TREM1, KCNE4, FOXA3, HOXB13, IGSF10, UMODL1, PLK1, PRRT3, MCAM, LVRN, RAB26, PLAUR, FOXA1, RNF150, KL, BCAS1, MPZ, PROK1, CFAP144, ANKRD53, ANXA9, CCL13, CEMIP, NEK2, RELN, ABCB1, SLC1A1, GPRASP1, AGR2, EXO1, GRIA4, WASF3, CFB, ADAMTS5, FAM107A, METRN, CASQ2, CPNE7, HIF3A, SIX2, LDB2, TMT1A, CHRDL1, GPC3, ADGRL3, CIDEC, RHPN1, MMRN1, ATP1A2, NCAPG, COMP, HSD17B6, HCN2, CAV2, GPR84, CCNB1, DACT2, LHFPL6, TNFRSF9, FRMD1, PLCH2, MISP, ZG16B, NUF2, SOX12, CD36, GDF10, SLC29A4, IL20, KIF18A, PTPRQ, SHROOM1, CIT, H2AC20, PER1, CADM3, KLB, C1QTNF6, JPH2, PARD6B, RAB31, LILRB5, KCNIP2, HSPA12A, SLC6A9, COL1A2, GRM4, GSTA1, LPL, H2BC21, ABI3BP, CCNO, SCN9A, STMN1, HSD11B1, TEDC2, CD80, DNAAF8, EGFLAM, MEX3A, NDC80, PDE3B, P2RY12, DLGAP5, IFI6, CDCA2, NCALD, OLR1, TPRN, TCEAL2, KIT, CIDEA, TFF3, CDC6, HLF, H2BC11, CRACD, TMEM132C, ECRG4, TMEM213, ROBO3, CFAP92, GYPC, ADAM8, KNDC1, DEGS2, RGN, HSPB6, CLDN11, TPRG1, ANXA1, ID4, AVPR2, ZNF367, ZMYND10, HOXA5, LEP, MKRN3, EHD2, CCDC8, IRX6, ARNT2, PYDC1, PI16, IFI27, SQLE, RNASE7, ECE2, DOK7, PALMD, PEAR1, FN1, TUBB3, CBX7, ATF3, FERMT2, KCNJ16, AOC2, PTCHD1, ECM1, IL17D, ITGA7, MFAP2, PKMYT1, C2CD4B, MELK, SLC16A6, SYT9, SHCBP1, HCAR2, ASCL2, GPAM, PKDCC, ADAM19, LRRC46, RDM1, CDKN1C, SLC7A3, SLIT3, NEURL1, CES1, CNIH2, GPR68, SAPCD2, SPC24, RIBC2, GLDN, SYT1, BIRC5, SSTR2, HAS1, PLIN1, PITX1, CLMP, SYNGR3, PKIB, ESPN, CTXN1, PRKAR2B, DDR2, H3C4, PI15, BUB1, RAPGEF3, MMP11, ZWINT, CDC25C, PMAIP1, CPA1, ADM2, CA4, SIAH2, F10, NMNAT2, CDH11, HEPACAM, PYY

Column: 13148_2016_201_MOESM2_ESM.xls-Tab7_TCGA_P6_L_LT_LTR_DEG-Table_7_Genes_overlapped_between_DEGs_of_TCGA_and_transformed_cell_lines
Genes (67): GPRC5A, IFIT2, IFI6, IFI27, CCL2, SFRP1, PDLIM3, PTGIS, IL33, FHL1, RSAD2, MMP1, SAA1, OAS1, BMP6, HRCT1, BST2, VCAN, PDK4, BATF2, NEDD9, SYNPO, AKR1C1, CLDN11, PARP9, EFEMP1, USP18, PDXDC1, ITGA7, AADAC, COL3A1, OAS3, ID1, PCDH9, ADAMTS1, TNFRSF10D, COL1A2, NPR3, CSF3, CMPK2, PI16, SLC38A5, OAS2, F2RL2, ATF3, OASL, MX1, CDKN2A, SLC1A3, ENPP2, SAA2, PMAIP1, SLC7A11, MASP1, JUP, RARRES2, IFIT1, ISG15, DEPP1, KCNE4, MRGPRX3, GBP5, IRF7, IFITM1, ANGPT1, GREM2, IL4I1

Column: 13148_2016_201_MOESM2_ESM.xls-Tab7_TCGA_P6_L_LT_LTR_DEG-Unnamed_1
Genes (133): CLDN11, B4GALNT4, DPT, HOXA6, KRT18, S100A4, TFPI, SECTM1, PLPP3, TIMP1, MLPH, RASD1, F2RL2, PDK4, FAP, MMP1, CRIP1, ABCA8, KRT19, SERINC2, WLS, SULF1, NPR3, CFH, PRUNE2, MASP1, SACK1H, ANGPTL4, CCN4, OXTR, TGFBR3, P4HA3, CCDC8, TMTC1, PLAU, IL6, EPDR1, TNFRSF10D, MEST, FRMD3, PAQR5, SCUBE3, FHL1, ACKR3, PLA2G4A, ADGRL4, NDN, SAA1, COL3A1, RND3, MFAP2, DEPP1, PTN, COL1A2, FBLN5, F10, HAPLN1, GREM2, SLC17A9, PID1, PI16, TYMP, TBX1, GPAM, PDGFRA, ADAM12, CEMIP, SLC38A5, CYGB, BMP2, BMP6, CXCL3, IL33, ADAMTS1, EPSTI1, CES1, CDKN2A, SRPX, LIF, ADGRD1, KCNE4, NCAM2, HSD11B1, AADAC, MAOA, IFI27, NES, EPHB2, CSF3, AEBP1, TEK, TREM1, RCAN1, KLF5, OLFML2B, SYNPO2, MCAM, ACTG2, SLC7A11, MFAP5, PCDH9, GK, DCN, COL8A1, INHBA, COL12A1, EFEMP1, CCL2, CDCP1, SYNPO, RSPO3, MMP3, ATP2A3, KLF4, FADS2, DKK3, SVEP1, LAMA2, GPRC5A, VCAN, AKR1C1, PTGIS, OSR1, DHRS3, GALNT12, SULF2, FBN2, SLC1A1, CRABP2, ANGPT1, PAMR1, POSTN, RELN

Column: 13148_2016_201_MOESM2_ESM.xls-Tab7_TCGA_P6_L_LT_LTR_DEG-Unnamed_2
Genes (136): COL8A1, TAGLN, TREM1, FXYD1, AADAC, EFEMP1, HSPB7, SAA1, MFAP4, IL34, ADGRL2, ADAM12, SERPINE1, P4HA1, ADGRD1, SLC38A5, DNAJB4, IFITM1, ITGA11, ACKR3, XG, P4HA3, PRRT2, SUSD3, COL1A2, CADM3, MFAP5, SLC16A3, TIMP1, SVEP1, SLC1A1, FBLN2, SNCG, CCDC80, PI16, CPE, SYT1, CCBE1, PCOLCE2, COL5A2, PRUNE2, SPOCK1, DHCR7, VSIR, KCNE4, PTGS2, POSTN, ANGPTL4, SULF1, IFI6, PTPRQ, CA9, VLDLR, FKBP10, SEMA5A, TNFSF4, NPR3, HAPLN1, EPDR1, SLC49A3, KRT19, PTGDS, CRIM1, MXRA5, RARRES2, GPRC5B, ADAM19, COL5A1, BMP6, GPX3, THY1, IL33, PFKFB4, CLDN11, TNFRSF10D, CCDC69, ALDOC, PANX2, GALNT6, FADS2, TRIM58, ANGPT1, IFI30, COL1A1, SRPX, SPAG4, PRSS23, HAS1, SYNPO, IFIT1, CDH2, PTGIS, GPR146, MMP1, ATP2A3, GPRC5A, GBE1, ESM1, GREM2, BMP2, INHBA, ADGRL4, ENC1, MX1, CCN1, PGK1, ADAMTS1, ENO2, CCDC8, MMP3, NUCB2, F10, APCDD1L, LAMA4, HRCT1, SLC2A1, CD200, EDIL3, KRT18, LAMB3, FN1, ISG15, F3, CRIP1, PLPP7, SEMA7A, IFI27, OAS1, ADAM33, NFIB, RELN, BGN, PTGER3, ABI3BP, NDN, LOXL1

Column: 13148_2016_201_MOESM2_ESM.xls-Tab7_TCGA_P6_L_LT_LTR_DEG-Unnamed_3
Genes (245): DNAJB4, FAP, LAMA4, VCAN, OLFML2B, USP18, PTN, S100A4, ADGRD1, B4GALNT4, LIF, SLC17A9, ID1, HAPLN1, GPR146, MMP1, PID1, EDIL3, PLPP3, TAGLN, OAS2, COL1A1, SAA1, SLC1A1, CES1, KRT18, GREM2, MMP3, PDLIM3, RCAN1, FKBP10, SNCG, PDK4, PRRT2, CCBE1, APCDD1L, IFIT2, COL8A1, HSPB7, KLF4, GALNT12, DPT, IL33, BGN, TNFRSF10D, SACK1H, ESM1, PTGDS, SCUBE3, IFI6, ABI3BP, MFAP2, PMAIP1, ATF3, PTGER3, ENO2, DHRS3, DCN, PI16, INHBA, PDGFRA, CEMIP, GBP5, P4HA3, SLC16A3, PLA2G4A, ANGPT1, MASP1, NFIB, SECTM1, CDCP1, CDH2, FADS2, SRPX, IL4I1, AADAC, OASL, OAS1, EPSTI1, HAS1, KLF5, TREM1, ADGRL4, IL34, ALDOC, DKK3, PTPRQ, ISG15, CLDN11, TBX1, GPRC5A, RARRES2, CRABP2, PLPP7, HOXA6, MEST, CRIP1, THY1, MFAP4, CXCL3, ADAM12, CDKN2A, BATF2, NCAM2, FBLN5, FBLN2, FXYD1, PGK1, SERINC2, SERPINE1, JUP, MFAP5, DEPP1, SAA2, F3, PRUNE2, COL3A1, RSPO3, FHL1, IFI30, RND3, CMPK2, CADM3, VSIR, CD200, SYNPO, GPRC5B, RSAD2, SLC7A11, CYGB, GALNT6, SPOCK1, EPHB2, F10, NES, TEK, SYNPO2, FN1, ACKR3, DHCR7, SYT1, SLC38A5, HSD11B1, KCNE4, IFIT1, NPR3, ANGPTL4, TNFSF4, AKR1C1, OXTR, FRMD3, MAOA, POSTN, ENPP2, CPE, CCN4, EFEMP1, SVEP1, MCAM, OSR1, CCDC80, KRT19, NUCB2, CCDC69, TMTC1, ABCA8, ATP2A3, RASD1, BMP2, PAQR5, BST2, SPAG4, SLC49A3, ITGA7, SEMA7A, FBN2, OAS3, AEBP1, PANX2, CCN1, ADAM33, PCOLCE2, TIMP1, ENC1, SEMA5A, CCL2, ADAM19, SUSD3, MRGPRX3, CRIM1, SULF1, PTGS2, COL12A1, BMP6, NEDD9, WLS, IRF7, CSF3, PAMR1, TFPI, LOXL1, COL5A2, P4HA1, GPAM, PLAU, COL5A1, SFRP1, MXRA5, HRCT1, PFKFB4, SLC1A3, IL6, CA9, TGFBR3, ACTG2, COL1A2, GBE1, PARP9, IFI27, ADGRL2, SULF2, NDN, LAMB3, ADAMTS1, GK, PCDH9, F2RL2, PTGIS, MLPH, MX1, PRSS23, ITGA11, IFITM1, LAMA2, SLC2A1, XG, VLDLR, CCDC8, TYMP, TRIM58, GPX3, EPDR1, PDXDC1, RELN, CFH

Column: 13148_2016_201_MOESM2_ESM.xls-Tab11_Cancer_rel_bound_genes-Unnamed_1
Genes (11): CDKN2B, PIK3R1, HOPX, INTS6, PLK2, MITF, BTG1, MYC, WNT5A, FH, CDKN2A

Column: 13148_2016_201_MOESM2_ESM.xls-Tab11_Cancer_rel_bound_genes-Unnamed_2
Genes (11): CDKN2A, BTG1, PLK2, PIK3R1, CDKN2B, FCGR2B, WNT5A, MYC, INTS6, MITF, HOPX

Column: 13148_2016_201_MOESM2_ESM.xls-Tab11_Cancer_rel_bound_genes-Unnamed_3
Genes (10): CDKN2B, WNT5A, PIK3R1, PLK2, MYC, CDKN2A, MITF, INTS6, BTG1, FH

Column: 13148_2016_201_MOESM2_ESM.xls-Tab12_LT_shKDM3A_LT_p6_DEGs-Table_12_Genes_overlapped_between_LT_NC_LT_shKDM3A_and_LT_P6_DEGs
Genes (56): ANGPTL4, MMP3, APCDD1L, C1QL1, PPP1R3C, SLC38A5, DSG2, BMP2, PENK, FAM180A, FHL1, FOXE1, DCN, THBD, FAM47E-STBD1, CDCA3, ZSCAN18, TRNP1, MMP1, COL8A1, IFI44L, KRT18, TMEM25, PDLIM3, MMP12, TMEM204, HMOX1, MYRF, AADAC, KRTAP2-3, FADS2, TIE1, OXTR, HOXA6, NETO2, STC2, PIMREG, PLIN2, CRIP1, IL13RA2, PF4V1, IL11, MEST, SERPINB2, EREG, IGFBP3, AURKB, OSR1, LTBP4, TRO, TCIM, OCIAD2, GADD45A, CDCP1, SEZ6L2, CSTA

Column: 13148_2016_201_MOESM2_ESM.xls-Tab13_LT-NC-shKDM3A-DEG-Table_13_DEGs_between_LT_NC_and_LT_shKDM3a_cells
Genes (241): DSG2, RDH5, HSPB6, PPP1R3C, FHL1, CDCP1, BMP2, COL11A1, TM4SF19, PGAM2, HNRNPA1L2, EZR, WFDC3, RPP21, SMCP, LMOD1, ENDOG, PF4V1, C19orf81, BAIAP2L2, TUBB2A, VANGL2, DENND2B, SEZ6L2, OCIAD2, GABBR2, NRG1, NBPF10, FAM47E-STBD1, ACP6, ZNF747, CSNK2B, TMEM176A, TMEM204, FPR1, SERPINB2, CNN1, HMOX1, MMP12, HLA-DRB5, SLC29A3, TBC1D2, ADAM8, TUB, DCN, CLYBL, NEMP2, SLC24A5, AADAC, RPS17, SYTL2, F3, KRTAP2-3, TRNP1, LCE2A, CLIC2, THBD, PENK, TSPAN18, LRRC15, CARD16, H3C7, CFAP119, GIN1, RAET1E, PGBD4, C6orf141, DAB2, NARS2, STXBP2, CDA, TRO, TCIM, BCHE, AURKB, H2AC11, NMU, MYOZ3, ADGRB2, CCL3, CHCHD6, POLG2, ANGPTL4, CADM4, IFI44L, PLIN2, CPXM1, IGFBP3, ZNF85, CD74, ZBED6, RBM14-RBM4, KRT8, ELN, FRAT2, RNPC3, KRTAP2-1, SCD, TRIM6-TRIM34, GGACT, ATP5MF-PTCD1, SIK2, HSCB, GADD45B, PDLIM3, DENND2A, TMEM25, ETNK2, KISS1, SLC38A5, FMC1-LUC7L2, ARMCX5-GPRASP2, CRIP1, ZNF34, MCOLN1, SNORC, ADGRG6, LCE3A, RGS4, IL15RA, CEP15, HSPB7, MMP1, S100A1, HAS1, CHRDL1, EYA4, KRABD1, PROCA1, CAPN3, GSDMB, KLHL4, PMF1-BGLAP, KRT18, SYCE3, SERGEF, UCN, NUDT8, CFAP299, ZFP62, TIE1, CGB8, LRMDA, MYEF2, CXCL12, OXTR, ISG20, MMP3, YJEFN3, MYEOV, DCSTAMP, LTBP4, PALM2AKAP2, NETO2, LRRN3, MYRF, SCARB1, DHRS2, ELOVL3, TRIM45, C11orf91, FNDC10, VCAM1, VGF, CHAC1, ITGA7, LY6K, ROGDI, FADS2, ZNF420, H4C8, BATF3, IFT56, COL8A1, MCTP1, FOLR3, HLA-DPB1, C1QL1, ANG, ABHD14A-ACY1, ABI3BP, NPFF, SAA4, POLR3K, CDC25C, OTOS, FAM180A, DGCR6, NPHP1, GALE, ZSCAN18, DAPL1, IGFL3, CSTA, CNFN, PTGER3, FEN1, ACCS, CCDC7, HOXA7, IGF2BP1, CST6, WNT16, HOXD13, CFAP300, EREG, IL13RA2, DNAJC12, PARM1, HOXA6, RBPMS2, MISFA, PTGES3L-AARSD1, PPM1N, COMMD3-BMI1, FOXE1, ZFP41, FMNL1, SUGCT, C5orf63, H2AC7, CITED2, P3H2, IL11, ATP2B4, PIMREG, RAMP2, MEST, NIPSNAP3A, APCDD1L, PGAP4, NTN4, OSR1, CRIP2, PSG2, PLD5, STC2, CDCA3, LMNB1, ARL4A, GADD45A

Column: 13148_2016_201_MOESM2_ESM.xls-Tab14_LTR_siKDM3A_LTR_p6_DEGs-Table_14_Genes_overlapped_between_LTR_NC_LTR_siKDM3A_and_LTR_P6_DEGs
Genes (155): KIRREL3, IGFBP7, KRT19, CLDN11, C1GALT1C1, IL7R, DNAJC10, TROAP, CHCHD10, SOD3, MOSPD2, SSTR1, PFKL, CRABP2, PTX3, DYNLT4, TCAF1, SSR1, PTGIS, MX2, ARSD, BAMBI, MSMO1, MATN2, IL4I1, CNIH3, TERT, HEG1, RCN3, PDGFC, CLU, ARMC9, COG6, CXCL5, STAMBPL1, FRAS1, DNAJC1, TMEM45A, TRAM1, CNOT8, SCG5, IRF7, CEP170, ANPEP, CRIM1, CRYAB, FAM3A, LAMP2, OAS1, SLC39A10, HIF1A, FZD6, TIMP1, TMEM200A, TBX2, ISG15, HSPB7, SIL1, SLC1A1, P4HA3, IFIT1, FKBP14, CD40, PINLYP, MACROH2A2, ERAP2, GNB4, BGN, COL12A1, TMCO1, APCDD1L, PTPRN, OAS2, GPAM, NRN1, NEFM, IGFBP4, ITGA11, NDRG1, CUL4B, FRMD6, MICALL2, CRLF1, H2AC25, FAM167B, FGF2, CXCL8, DMC1, ITGA5, CD68, CCND1, ADAMTS1, GALC, SLC37A2, RRBP1, VSIR, MAP2K1, IFI6, CCBE1, HDAC5, LIMA1, GANAB, PLOD2, CD248, IL1RAP, MMP3, CGREF1, MEST, GSDMB, GALNT6, H4C3, SEL1L, ETS1, MFAP4, MEF2B, DSEL, TAGLN, NREP, FLNA, SPON2, HAS2, KRTAP2-3, DNAJB4, KRTAP1-5, LMAN1, FNTB, HSPG2, LPAR2, COL6A2, INHBA, TFPI2, IFI27, PCOLCE2, PPIB, MX1, IFITM1, RSPO3, ELN, PENK, COL13A1, P3H3, C1GALT1, LMCD1, ASPH, SAA1, PF4V1, LIMS2, ELMOD2, EEF1A2, SULF1, BCAM, FSTL1, EIF4EBP3, ERRFI1, ADAM12
